Paper: PMC3742226
Gene lists read by software from the paper's tables and supplementary files (Rummagene). Names were converted to human gene symbols, whatever the organism studied; row order is not kept.

Column: ijms-14-13931.nxml--Ligand
Caption: the nucleus, recruiting p300 and binding to specific sequences in target gene promoter [115] (**Table 1**)  IL-6 Family cytokine demonstrated to act through the JAK-STAT pathwayIL6IL-11CNTFLIFCT-1CLC (NNT1)OSMIL-27IL-31
Genes (8): CNTF IL11 IL6 LIF OSM CTF1 IL31 IL27
